Paper: PMC4420475
Gene lists read by software from the paper's tables and supplementary files (Rummagene). Names were converted to human gene symbols, whatever the organism studied; row order is not kept.

Column: v1.xml-Table_I-Gene
Genes (69): ACSL6, ANGPTL3, ANGPTL4, ANXA5, AP1S2, APLNR, ATG16L1, AURKC, BRIP1, BTBD9, C5, CASP8, CD28, CDC42SE2, CDKAL1, CDKN2A, CDKN2B, CELSR2, CHD7, CIBAR2, CTLA4, DLG4, EDN1, FGFR2, FTO, FXYD6, GABARAP, GALNT2, GDF5, HHEX, HTRA1, ICOS, IDE, IGF2BP2, IL23R, KITLG, LRP8, LSP1, MAP3K1, MAPT, MICA, MICB, MLXIPL, MMAB, MSH2, MVK, NCF4, OCA2, OPCML, P2RX7, PALB2, PAX5, PHOX2B, PLAU, PRKCH, PSRC1, RAPGEF6, SHANK3, SLC24A4, SLC24A5, SLC30A8, SLC45A2, SMAD7, SORL1, TOX3, TRAF1, TRIB1, VDR, WWC1
